Gene lists read by software from the paper's tables and supplementary files (Rummagene). Names were converted to human gene symbols, whatever the organism studied; row order is not kept.

Genes (6): C2, C3, C4A, C5, C6, C7
Column: ijms-20-06226.nxml--Compound_No
Caption: potential antagonists for GPR15. The interactions analysis for the eight hits is given in **Table 5**  The docking score and predicted protein–ligand interaction of the top eight compounds selected in virtual screeningC1C2C3C4C5C6C7C8

Paper: PMC6940937
